Gene lists read by software from the paper's tables and supplementary files (Rummagene). Names were converted to human gene symbols, whatever the organism studied; row order is not kept.

Genes (250): SPRR3, USP42, TRNT1, SNTA1, KLRG1, GDF5, ZNF778, FN1, C1QTNF3, CLDN4, NEDD1, WASF2, DSG2, TFAM, LMX1B, PRR15, CTPS2, SACK1F, MAP1B, NPR1, GALNT6, SPIC, DCP1A, SLC33A1, HLA-DOA, LGALS4, CR2, CFH, COPS3, INSRR, ZNF354A, GTPBP1, CDKN2B, S1PR4, BMP15, NDP, SERPINF1, NBEAL2, PTPN22, KRT35, RPS6KA2, ATP4A, FANCC, ZBTB22, CD46, NCK1, SHE, CCN4, PAX8, SEC23IP, CLIP4, CCL5, SPRYD4, MGP, CCR7, RERE, CCDC28B, ACADL, PGR, GAPDH, ELAVL3, TFF2, TNFAIP6, ZFP28, AEBP2, ANXA7, OCEL1, MPZ, PRSS2, CDR2L, ARFGAP2, RPGR, IFRD2, NQO1, FRZB, GDPD3, RBBP4, DERL1, NOS1, ENAM, CKS2, CYCS, ZFTRAF1, CDC25C, SLC35H1, ADSS1, MARCO, FKBP8, BNIP1, TACC3, SNAP25, THAP4, CMKLR1, SURF2, POSTN, PFKFB2, CCR5, CXCR4, UQCRQ, NEUROD4, NEFL, ALDOB, PTPRM, ZNHIT3, CBL, METTL8, COX6A2, ALDOA, NEDD8, SLAIN1, MYH11, SLC2A5, CNTN4, SOCS2, ZNF18, HSPA9, SLC9A8, IRS1, PGLS, LIMD2, RAB6A, PON2, SFXN2, FIGLA, EXO1, SETD1A, C3AR1, KLHDC4, SASS6, P2RY1, USP12, IPO4, LHX6, MRPS21, SYNPO, DMKN, RNASEH1, COL2A1, PAPOLB, TUFT1, CAMK2D, POLE2, POLK, EGLN2, RPS6KA3, GPC3, SIAH1, LOC102723475, CDK1, SYNRG, TFAP2B, RNF208, CHEK1, POU1F1, CD79B, RARRES2, IL1B, SMOC2, MBD3, PIP5K1C, FABP9, GADD45G, FIGNL1, EIF4A1, SPINK4, ACY1, POU3F2, CD68, DDIT4, SHISA5, DPH5, MSMB, P3H4, NICN1, CDX2, CRLF3, PPIH, TSPAN33, INPP1, RUFY3, PGS1, NFE2L2, HOXD1, PSPC1, MAP3K11, ACYP2, POLD4, DPYSL4, CYP26A1, TMEM38B, TMEFF1, VTI1A, BCAP31, HESX1, HIF3A, MRPL35, NPTX1, LY6G6D, CYFIP1, FUT4, RBM4, CTSC, COL15A1, PARP8, PRL, PLA2G7, PDIA3, NR6A1, SLC66A3, WNT5A, MRPL52, SULT1C3, ANKH, PFDN1, PLCD1, KIF3C, PTPN20, NAB2, ISG15, ETS1, OLR1, GREM1, EPHB2, AHSG, SERPINI1, ABCB10, TEKT1, PTGER4, SLC10A2, CHKA, UXS1, IL6, RPL7, CYP2J2, IMPDH1, CHD1L, PSMC5, NMUR1, UHRF1, SIVA1, CYP1A1, GBP3, MAT2B, VAX2, FGF7, CERK, KIF11, MRPL40, G3BP1, CUL3
Column: DataSheet1.xlsx-down_genes_after_TF_pertrubatio-Unnamed_13
Caption: Click here for additional data file

Genes (251): HDLBP, UROS, RPL7A, G6PC3, ALOX15B, IKZF2, TMED2, TESK1, FGF19, BLTP2, MAN1B1, TRNT1, CLN8, GRPR, KCNJ3, FGFBP1, NEUROD6, STX4, AASS, ADRA1A, ZFP36L2, ORC2, ACVRL1, FABP2, ANAPC13, HEY1, PIP, PIGN, INSIG1, DDRGK1, RANBP3, PPT1, NRP1, SPHK1, FBN2, POLR2G, ITSN1, MPO, RANBP10, TGFBR2, ZBTB2, DOCK2, TRAPPC3, HLA-A, PXMP2, PTPN20, EIF2AK1, CD46, XDH, EIPR1, ST8SIA3, CD72, MAD2L1, IVD, EPHA7, ISCA2, SOX11, UCHL1, MYH8, UMPS, GPR162, GLI1, HSD17B1, SEMA4B, COCH, EPHA6, LSS, LFNG, VDR, CFAP20, CSF2RA, ZNF503, LYST, SFRP4, SMAD5, ESRP1, STBD1, MAK, SEMA3A, BET1L, ACE2, ADAM7, MMP3, YES1, CTNNBIP1, SF3B1, RAMP2, AGTR2, BTG1, MYL3, KRT35, GABRR1, STAC, ACTA1, SST, CDC73, ACRBP, FOXA1, JOSD2, MTDH, NDUFC2, PTH1R, SYT4, CNOT1, XRN1, SDHC, SPAG5, RYR2, GNAT1, RNF112, SHBG, MAPKAPK5, KANSL2, TJP1, TPST2, CUEDC2, ADAM22, CA3, TBC1D1, GDF5, LEFTY1, XPO6, EPO, HNF4G, PSMB8, SMARCAD1, CRABP1, TASOR, DCP1A, CR2, SCPEP1, P2RY2, SEPTIN10, GNB4, SCN9A, GCSAM, ST3GAL6, RC3H2, ANGPT2, TAT, RNF38, LRIG1, PAX9, HNRNPA2B1, SCN3A, POR, CAMK2D, RNF123, TES, CANT1, DMTN, AVIL, HAND2, GBP2, BANF1, ATP9A, KCMF1, GLA, TRAK2, PRPF38B, NSUN2, TH, BTF3, MMP13, CDH10, CCL11, HDGF, RBBP7, CDK18, CCNA1, SSTR4, SEMA6A, HTR1F, SULT1B1, TNNC1, UNC50, SLC9B2, BIRC6, SUCLA2, GABARAPL1, CCNDBP1, KRT8, ECI2, ZNF771, UGT2B10, SH2D2A, GABRB3, VPS35, ESR2, TMX1, VHL, MAFF, CDCP1, B2M, CHRNB1, RPF1, IL7, TEF, NEK1, LY9, TRAIP, AFG2A, LHPP, APBB1, SLC27A5, MYO7A, PLCB1, PRRG2, SLC22A25, RARRES2, SNCA, SLC10A2, EMP1, LGALS8, GAB1, NARS1, TNFSF10, S100B, RAG2, COX7B, UPP1, WIZ, LGALS2, TBCE, SYPL2, SYNGR4, PARK7, EIF5A, HSPB1, BPIFA2, PCDH7, COX14, NUB1, PCSK4, FLCN, NTHL1, SCG2, RPP25L, ERAL1, COX8A, SLC2A5, CORT, USP29, BMX, MS4A2, DLG3, STX1B, PBDC1, CRISP2, PDZK1IP1, EPYC
Column: DataSheet1.xlsx-down_genes_after_TF_pertrubatio-Unnamed_14
Caption: Click here for additional data file

Paper: PMC9301135 (part 7 of 7)
